Source: Rummagene, which extracts columns of genes from supplementary tables. Genes are given as human symbols even where the study used another organism, and not in the table's order.

Genes (1167): A2M, ABAT, ABCD1, ABCE1, ABCG1, ABCG8, ABHD15, ABHD5, ABL1, ABLIM3, ACACA, ACACB, ACAD8, ACADL, ACADVL, ACE, ACER2, ACKR3, ACOT4, ACOX3, ACOXL, ACSL3, ACTL6A, ACTR3B, ACVR1B, ACVR1C, ADAM15, ADAMTS1, ADAMTS13, ADCY1, ADCY2, ADCY3, ADCY7, ADCYAP1, ADGRF1, ADIG, ADIPOQ, ADM, ADNP, ADORA2B, ADRA1D, ADRA2B, ADRA2C, AGER, AGO1, AGO4, AGT, AGTR2, AHCY, AIF1, AK1, AKR1B10, AKR1C3, AKR1C4, ALOX15B, ALOX5, ALPL, AMBRA1, AMN, ANAPC1, ANAPC11, ANAPC16, ANGPT1, ANKFY1, ANKRD13A, ANLN, ANO1, ANO3, ANO6, ANXA1, AP1S2, AP2A2, AP3D1, APLF, APLNR, APOA1, APOA2, APOBEC1, APOE, APP, AQP1, ARFGEF1, ARG1, ARHGAP40, ARHGEF10, ARHGEF15, ARHGEF16, ARL2, ARL6IP1, ARNT, ARPP19, ARRB2, ARV1, ARX, ASCL1, ATAD1, ATF2, ATG13, ATG7, ATL2, ATP1B3, ATP2A2, ATP5F1A, ATP5F1E, ATP6V0D2, ATP6V0E2, ATR, ATRX, AURKA, AWAT1, B4GALT3, BABAM2, BAD, BAG3, BAIAP2L1, BAK1, BAX, BBS4, BCAN, BCL10, BCL2, BCL2L12, BCL6, BCL9, BDKRB1, BID, BIN1, BIN3, BIRC2, BIRC3, BIRC5, BIRC6, BLOC1S1, BMP2, BMP4, BMP5, BMPR2, BPGM, BRCA1, BRINP3, BST1, BSX, BTRC, C1QC, C4BPA, CA2, CACNA1H, CACNB2, CACNB3, CAD, CALR, CAMK1, CAMLG, CANT1, CARD8, CARD9, CASK, CASP7, CASQ2, CASTOR2, CATSPER4, CCK, CCL14, CCL21, CCNB1, CCND2, CCNT1, CCP110, CCR4, CCR7, CCSAP, CD160, CD1B, CD300LF, CD34, CD36, CD40, CD44, CD55, CD86, CD99L2, CDC42, CDC42EP5, CDC7, CDCA5, CDH1, CDK1, CDKAL1, CDON, CEACAM1, CEACAM8, CELSR1, CENPA, CENPE, CENPX, CEP192, CERS4, CFAP54, CFD, CFL1, CGAS, CGB3, CHCHD4, CHDH, CHEK1, CHIT1, CHMP3, CHMP4B, CHP1, CHRNA3, CHRNA5, CHRNA7, CHRNE, CHST11, CHUK, CIDEA, CIDEB, CILK1, CISH, CITED1, CKS2, CLASP2, CLCF1, CLDN3, CLEC12B, CLEC5A, CLIC2, CLIC4, CLRN1, CMTM8, CNN2, CNOT11, CNOT12, CNOT6, CNOT7, CNP, CNR1, CNTN6, CNTRL, COCH, COL1A1, COL2A1, COL4A2, COL6A2, COX10, COX4I1, COX5A, COXFA4, CPEB3, CPN1, CPT1A, CRACR2A, CRB1, CRB2, CREBBP, CRTAM, CRTC1, CRYZL2P-SEC16B, CSF2RB, CSF3, CSK, CSNK1E, CSNK2A1, CSNK2A2, CSPG4, CST3, CTNNA3, CTNND2, CTSB, CUL7, CX3CR1, CXCL11, CXCL2, CYBRD1, CYLD, CYP1A1, CYP1B1, CYP27B1, CYP3A4, CYP4F22, CYSLTR1, DAAM2, DAB2, DAB2IP, DAXX, DAZ1, DBH, DCC, DDAH1, DDIT3, DDRGK1, DDX39B, DDX5, DENND1B, DFFB, DGAT2, DGKQ, DIMT1, DIO2, DKK3, DLG1, DLG3, DLG4, DLK1, DLL1, DMAP1, DMPK, DMRT3, DMXL1, DNAAF19, DNAH5, DNM2, DNMT1, DOCK2, DOCK7, DPH7, DPYD, DPYSL3, DRD2, DRD3, DRD5, DSPP, DSTN, DTNBP1, DTX1, DTX3L, DVL3, DYNC2LI1, DYNLT1, E2F4, EAF1, EDN1, EDNRA, EEF1A2, EFNA1, EFNA4, EFNA5, EIF6, EMC10, ENPP1, ENPP3, EOMES, EP300, EPB41, EPGN, EPHA1, EPHA2, EPHA3, EPHA7, EPM2A, EPO, EPRS1, ERC1, ERCC4, ERN1, ETFBKMT, EXOSC3, EXOSC4, EXT1, EYA3, EZH2, EZR, F2R, F2RL2, F2RL3, F3, F7, FAAH, FABP12, FABP5, FADD, FAM3D, FAM91A1, FANCA, FANCD2, FAS, FAT4, FBN2, FBP1, FBXL20, FBXO9, FBXW7, FBXW8, FCHSD1, FCRL3, FECH, FFAR2, FGB, FGF20, FGF21, FGF23, FGR, FICD, FKBP1B, FKBP9, FLCN, FLNB, FLT1, FLT3, FLT3LG, FMO2, FMR1, FOLH1, FOS, FOSL1, FOXA1, FOXA2, FOXE1, FOXJ1, FOXN1, FOXO3, FOXP1, FRMD6, FSHB, FUT1, FXYD5, FXYD6, FYCO1, FYN, FZD9, FZR1, GABPB2, GABRE, GADD45G, GALR3, GAPDH, GATA2, GATA4, GATAD1, GBA1, GBP5, GCG, GCH1, GDF2, GEN1, GGTA1, GH1, GJB2, GJB3, GLE1, GLI2, GLRA3, GLUL, GNA11, GNA12, GNAI3, GNAQ, GOT1, GPC4, GPER1, GPI, GPR21, GPR55, GPX3, GREM1, GRIN2C, GRK2, GSK3B, GSTP1, GTF2H5, GTPBP4, GZMB, H1-4, H1-5, H1-8, H2BC12L, H3C13, H3C4, H4C8, HACD4, HAMP, HAND1, HAND2, HAP1, HAX1, HBD, HCAR2, HCLS1, HCRT, HDAC3, HDAC9, HECW1, HES1, HFE, HGF, HIPK1, HIPK2, HIPK4, HLA-G, HLX, HMGB1, HMGB4, HMGCS1, HMGCS2, HMX2, HNRNPK, HOMER3, HPCA, HPGD, HPRT1, HSP90AA1, HSPA1A, HSPA2, HTR1B, HTR2A, HTR2C, HTRA2, HYAL1, ICAM1, ICE1, ICOSLG, ID2, IDS, IFNA1, IFNA10, IFNA2, IFNG, IFNL2, IFT172, IFT54, IGFBP5, IGL, IHH, IHO1, IKBKB, IL10RA, IL11, IL17A, IL18, IL18R1, IL1B, IL1RAPL1, IL2, IL21, IL23R, IL2RA, IL6ST, IMPA1, ING4, INHA, INHBA, INHBB, INPP1, INPP5J, INPP5K, INS, IQGAP1, IRAK3, IRF4, IRS2, IRX3, ISG15, ISL1, ITGA5, ITGB1, ITGB7, JAK2, JAK3, JPH2, JUN, KANK4, KAT7, KCNA5, KCNB1, KCNE4, KCNIP1, KCNJ3, KDM1A, KDM4D, KDM5A, KDM6A, KDR, KHDRBS2, KIF13B, KIF1A, KIF22, KIF2B, KIF4A, KLB, KLF8, KMT2B, KPNB1, KPTN, KRT18, KRT3, KRT73, KRTAP15-1, LALBA, LAMB2, LAMTOR1, LATS2, LCK, LDB3, LEF1, LEFTY1, LEP, LFNG, LGALS1, LGALS9, LILRA5, LILRB4, LIME1, LIMS1, LMNA, LMOD3, LONP2, LPL, LRCH1, LRFN3, LRG1, LRP1, LRP5, LRP6, LRRC15, LRRC4B, LRWD1, LSM14A, LTA, LTF, LUC7L, LY96, LYN, LZTS2, MACF1, MAFB, MAGED1, MAGOHB, MAP2K2, MAP2K7, MAP7D3, MAPK11, MAPK13, MAPK3, MAPRE2, MARK2, MBOAT7, MCM2, MDC1, MDM2, MEF2A, MEF2C, MEF2D, MEFV, MEIS1, MEN1, MFN2, MFNG, MGAT5, MKKS, MLH1, MLYCD, MME, MMP9, MPL, MPP1, MPP2, MPV17L, MR1, MRAS, MRNIP, MRPL45, MRPS15, MRPS18B, MRPS35, MRPS7, MSH5, MST1R, MT-CO2, MT3, MTA1, MTERF4, MTMR4, MTNR1A, MTOR, MTRR, MUC20, MYB, MYO18A, MYO1C, NAA40, NAIF1, NDUFA13, NDUFAF1, NDUFAF2, NDUFB2, NECTIN2, NECTIN3, NEDD1, NEK2, NETO1, NEUROD1, NF1, NFAT5, NFKB1, NINJ1, NKX2-2, NKX2-5, NLGN1, NLGN3, NLGN4X, NLRP6, NMT1, NOCT, NOL6, NOS1AP, NOS2, NOS3, NOTCH1, NOTCH3, NPEPPS, NPNT, NPR1, NPRL3, NR0B1, NR1H4, NR4A1, NR4A2, NRARP, NRP1, NRP2, NRROS, NTRK3, NTSR1, NUDT10, NUDT16L1, NUDT21, NUDT5, NUP98, OGT, OPA1, OR1N1, OR2B11, OR4S2, OR52E2, OR52M1, OR5D18, OR5L1, OSM, OSR1, OVOL2, OXCT1, OXCT2, OXSR1, OXT, P2RX1, P2RX2, P2RX3, PADI2, PAK1, PAK3, PARK7, PARP6, PATZ1, PAX2, PCDHGA2, PCID2, PCSK5, PDE10A, PDE4D, PDE5A, PDGFA, PDGFB, PDGFRB, PDK1, PDPK1, PDSS2, PER2, PEX14, PEX6, PFKL, PFN2, PGLYRP1, PGLYRP3, PGLYRP4, PHACTR4, PHB2, PHF10, PHF13, PHGDH, PI4KA, PICK1, PIERCE1, PIGP, PIGT, PIK3R1, PIK3R3, PIM1, PIM2, PIM3, PLA2G4A, PLCG1, PLEK, PLEKHH2, PLK1, PLK3, POLD1, POLR2A, POLR2L, POM121L12, POMK, POPDC1, POU4F2, PPA1, PPARA, PPEF1, PPM1A, PPM1D, PPP1R13L, PPP1R1B, PPP1R2C, PPP1R3G, PPP1R8, PPP2CB, PPP2R1A, PPT1, PRDM5, PRKAA2, PRKAB2, PRKACA, PRKACB, PRKAG3, PRKCA, PRKCB, PRKCD, PRKCG, PRKCQ, PRKD1, PRKN, PRKX, PRMT1, PRMT6, PRSS37, PSEN1, PSMA5, PSMB4, PSMB7, PSMB9, PSMC5, PSMD1, PSMD10, PSMD13, PSMD2, PSMD7, PSMD8, PSME1, PSME2, PTEN, PTGS2, PTK2, PTK2B, PTPN11, PTPN6, PTPRC, PTPRG, PTPRJ, PTPRM, PVR, RAB20, RAB27A, RAB34, RAB3A, RAB3GAP2, RAB8A, RAC1, RAD1, RAD9A, RAE1, RAG1, RANBP2, RANGRF, RAP1B, RAPGEF1, RAPGEF4, RASGEF1B, RBM24, RBM3, RBM38, RBP4, RBX1, REG3G, REN, RET, RFLNB, RFPL1, RFTN1, RGCC, RGMA, RGN, RGR, RGS14, RGS4, RHOC, RHOF, RHOG, RICTOR, RIPK1, RMP64, RNF212, RNF25, RNF31, RNF40, ROCK1, RORA, RORC, RPGRIP1L, RPL18, RPL27, RPL9, RPS13, RPS18, RPS24, RPS6KB1, RPS7, RPSA, RS1, RTN4RL1, RUVBL2, RYR1, S100A8, SAA1, SAMD5, SAR1A, SARM1, SAXO1, SBNO2, SCAI, SCIN, SCN1A, SCN4B, SCN5A, SCN8A, SCRIB, SCX, SDCBP, SEC22B, SEC24D, SELENOS, SEMA3E, SEMA3G, SEMA5B, SEMA6D, SEMA7A, SERP1, SERPINE1, SERPINE2, SERPINF2, SETD2, SETSIP, SFN, SFRP1, SFSWAP, SGCZ, SGPP2, SH3GL2, SH3TC2, SHANK1, SHANK2, SHOX2, SIDT1, SIRPA, SIRT1, SIRT2, SLC12A2, SLC16A1, SLC20A2, SLC22A6, SLC25A20, SLC25A38, SLC26A2, SLC27A2, SLC2A3, SLC2A9, SLC30A8, SLC34A3, SLC39A10, SLC3A1, SLC4A7, SLC4A9, SLC5A8, SLC6A6, SLC7A9, SLC8A1, SLCO1B3, SLCO2B1, SLK, SLURP1, SMAD2, SMAD7, SMG5, SNAI1, SNCA, SOCS3, SOD1, SOX11, SOX4, SPACA3, SPHK1, SPOCK2, SPR, SPRR2D, SPSB4, SPTSSB, SRC, SREK1, SRF, SRGAP2, SRP72, SRSF2, SST, STAP1, STARD10, STAT5B, STAT6, STAU1, STK39, STMN2, STOX1, STX1A, STXBP1, STXBP3, STXBP5, SUPT7L, SYK, SYT4, TACC2, TACSTD2, TADA2B, TAOK1, TAPBP, TBC1D20, TBC1D21, TBC1D5, TBX20, TBX21, TBX5, TBX6, TBXT, TCF21, TCFL5, TDRKH, TEAD2, TEK, TENT4B, TERF2, TFAP2A, TFDP2, TGFB1, TGFB1I1, TGFB2, TGFBR3, THAP5, THRB, THY1, TIMELESS, TJP2, TLR3, TLR7, TMC1, TMC2, TMED4, TMEFF2, TMEM165, TMEM38B, TMOD4, TMSB15B, TNF, TNFRSF12A, TNFRSF21, TNFRSF9, TNFSF10, TNFSF13, TNFSF4, TNKS2, TNNT1, TNP1, TOP2B, TOR1A, TP53BP2, TPX2, TRAF6, TRAPPC5, TRARG1, TRIM36, TRIM39, TRIM40, TRIM54, TRIP13, TRMT11, TRMT112, TRPC3, TRPM4, TRPS1, TRPV1, TRPV3, TSC1, TSPO, TSPY2, TTK, TTN, TUBG2, TWIST2, TXN2, TXNRD1, U2AF2, UBA5, UBE2N, UBE2V2, UBE2W, UBL4B, UBR5, UBXN2B, UBXN4, UCHL5, ULK2, UMODL1, UNC79, UNG, UPF1, USP1, USP17L1, VANGL1, VAPA, VAPB, VAV1, VCP, VEGFA, VEGFC, VILL, VPS35, VPS52, VSIR, WDPCP, WFDC12, WFIKKN1, WHAMM, WNK1, WNT10B, WNT3A, WNT5A, WNT5B, WNT7A, WWTR1, XCL1, XKR9, XPNPEP3, XRCC1, XYLT2, YTHDC1, YWHAZ, ZBTB7B, ZC3H12A, ZC3H8, ZDHHC24, ZEB1, ZEB2, ZFAND2B, ZFP36, ZFP36L2, ZFX, ZMYND11, ZNF335, ZNF358, ZNF365, ZNF502, ZNF675, ZNF830, ZSCAN26
Column: bt-30-1-98-supple2.xlsx-GO_BP-Unnamed_96

Genes (1149): ABAT, ABCA1, ABCC8, ABCD2, ABCG8, ABI3BP, ABL1, ABLIM1, ABR, ACACB, ACAD11, ACAT2, ACE, ACIN1, ACOT4, ACOXL, ACP3, ACSL4, ACTN2, ACVR1B, ACVR2A, ADCY2, ADCY5, ADCYAP1, ADGRL1, ADH7, ADNP, ADORA3, ADRA2C, ADRB2, ADTRP, AEBP1, AGT, AGTR1, AHSG, AIFM1, AK2, AK3, AKR1C3, AKT1, ALDH1A1, ALDH1A3, ALG10B, ALKBH5, ALOX15, ALOX15B, ALOX5AP, AMFR, AMIGO2, AMOT, ANGPT1, ANK2, ANKRD27, ANO10, ANXA1, ANXA13, AOC1, AP1M1, AP2A1, APBB1, APEX1, APLP2, APOA1, APOA2, APOA4, APOBEC3D, AQP1, AQP2, AR, ARF1, ARF6, ARG1, ARHGAP1, ARHGAP35, ARHGDIB, ARHGEF15, ARID3A, ARL8A, ASB10, ASCL1, ASH1L, ASPM, ASS1, ATF2, ATP13A2, ATP1A4, ATP2B1, ATP5F1D, ATP5PB, ATP5PF, ATP6V1C2, ATRX, AURKB, AURKC, AVP, AXL, B2M, B4GALT1, B4GALT2, BACE1, BAD, BAG4, BAX, BBS4, BCAR1, BCAS3, BCHE, BCL3, BCL9L, BCLAF1, BCO2, BECN1, BEST1, BHLHE41, BIN1, BIRC3, BMP2, BMP4, BMP6, BMP7, BPHL, BRAF, BRAT1, BRCA1, BRCA2, BRD4, BRSK1, BST2, BTG1, C1QBP, C4BPB, CA7, CACNB3, CADM1, CALCA, CALM1, CALM2, CALM3, CALR3, CARD10, CARD16, CARD18, CARD8, CASP2, CASP3, CASP9, CASQ2, CASS4, CAT, CAV1, CCAR2, CCDC66, CCL1, CCL15, CCL19, CCN2, CCND3, CCNK, CCNT2, CCR6, CCR8, CCR9, CCSAP, CD151, CD160, CD1C, CD200R1, CD209, CD300A, CD320, CD36, CD3E, CD40LG, CD47, CD63, CD74, CDC26, CDC50B, CDK1, CEND1, CENPA, CENPS, CENPX, CEP192, CFAP206, CGAS, CHEK1, CHEK2, CHMP4A, CHMP4B, CHMP5, CHRNA3, CHRNA7, CHRNB2, CHRNG, CISD1, CLCA1, CLDN7, CLEC4C, CLEC4F, CLIC5, CLIP3, CLN3, CLPX, CNOT12, CNR1, CNR2, COL12A1, COL14A1, COL15A1, COL1A1, COL4A1, COL4A3, COL6A3, COQ8B, CORO1A, CORO1B, CORO1C, COX11, COX5B, COX7B, CPB2, CPS1, CPSF6, CPT1B, CR1, CRADD, CREBBP, CRH, CRIPT, CSK, CSNK1D, CSNK2A1, CSNK2A2, CSTB, CTDP1, CTDSPL2, CTNNA1, CTNNA2, CTNNB1, CTR9, CTSK, CTSZ, CUBN, CXCL10, CXCL11, CXCL3, CXCL5, CXCL9, CYB5R4, CYFIP1, CYP11A1, CYP1A2, CYP26A1, CYP4A11, CYP7A1, DAB2IP, DAGLA, DAPK3, DAZ1, DAZL, DCC, DCLRE1A, DCTN1, DDC, DDIT3, DDRGK1, DDX11, DDX39B, DEDD2, DEFA1, DGAT1, DHCR24, DHCR7, DHFR, DHX36, DHX9, DIO3, DKK1, DLG1, DLG3, DLL4, DLX1, DLX5, DMBT1, DMRTC2, DNAAF1, DNASE1, DNASE1L3, DNM2, DOC2B, DOCK1, DOK1, DONSON, DPEP1, DPYS, DRAXIN, DRD3, DSCAM, DTYMK, DUS2, DUSP3, DVL2, DZIP1, EDAR, EDN1, EEF1B2, EEF2, EFCAB7, EFEMP1, EFNA1, EFNA5, EFNB2, EFNB3, EGFR, EHD3, EIF2AK4, EIF2D, ELAC2, ELN, ELOVL2, EMILIN1, EPAS1, EPB41L2, EPCAM, EPGN, EPHA2, EPHA4, EPHA8, EPHB1, EPHB2, EPO, EPS8, ERCC5, ESF1, ESR1, ETV5, EXOC3L1, EXTL1, F10, F11R, F2R, F2RL1, F2RL3, F3, F5, FABP1, FABP3, FADD, FANCD2, FARP2, FAS, FASTKD5, FAT4, FBL, FBLIM1, FBP1, FBXL16, FBXL17, FBXL7, FBXO22, FBXO43, FBXO6, FBXO7, FCRL3, FER1L5, FFAR2, FGF8, FGF9, FGG, FHL2, FIG4, FLCN, FLNA, FLOT2, FLT3, FLT3LG, FMN2, FMO3, FN1, FOLH1, FOXA1, FOXL2, FRMD7, FRS2, FSHR, FUCA1, FUT2, FXYD4, FZD1, FZD10, G6PD, GABARAPL2, GABRG1, GAL, GAL3ST4, GALR2, GAS1, GATA2, GATA3, GATA6, GBP1, GBP5, GCGR, GCN1, GEN1, GFM2, GFPT2, GFRAL, GGT1, GHRH, GHRHR, GHRL, GHSR, GIPR, GJC2, GLI2, GLI3, GLS2, GMPS, GNA15, GNAQ, GNAS, GNMT, GOLGA2, GOLGA8N, GOSR2, GOT1, GPAA1, GPCPD1, GPER1, GPLD1, GPM6B, GPR35, GPR55, GPS1, GPS2, GPX5, GRAMD4, GRB10, GREM1, GRIN2D, GRSF1, GSK3A, GSTZ1, GYG2, GZF1, H1-10, H1-5, H1-7, H3C3, H4C2, HAUS2, HAVCR2, HBE1, HDAC1, HDAC11, HDAC4, HERPUD1, HES1, HFE, HGF, HGS, HIF1A, HIP1R, HLX, HMGB4, HMGCR, HNF1A, HNRNPA1L2, HNRNPA3, HNRNPD, HNRNPU, HOMER2, HOXA1, HOXA7, HP, HPN, HRAS, HRC, HRG, HRH3, HSD17B4, HSD3B1, HSPA1B, HSPA5, HSPB6, HSPD1, HTR2A, HTR2B, HYAL2, ICA1, ICAM1, ICMT, ICOSLG, ID1, ID2, ID4, IDUA, IFI16, IFIT5, IFNA13, IFNA2, IFNB1, IFNL3, IFNW1, IGSF11, IGSF22, IKBKE, IL13, IL13RA2, IL18RAP, IL1A, IL1B, IL1RAPL1, IL2, IL20RB, IL23A, IL34, IL36RN, IL4, IL4R, IL6R, IL6ST, ILK, IMPA2, IMPACT, INHA, INHBA, INHBB, INIP, INO80, INPP5A, INPP5K, INS, INTS13, IQCF1, IRAK4, IRX1, ISG15, ISL1, ITGB1, ITGB2, ITGB3, ITPR1, IVNS1ABP, JAG1, JMY, JUP, KANK3, KANK4, KAT2A, KAT2B, KCNC2, KCNJ4, KCNV2, KDM2B, KDM3A, KDM6A, KIF11, KIF26A, KIF3A, KIT, KLHL40, KLHL9, KLK5, KPNA7, KRT4, KRT5, KRTAP4-4, LAG3, LARP1, LATS2, LDOC1, LEF1, LEP, LGALS3, LGR4, LILRA1, LILRA5, LILRB1, LIMK1, LMAN1, LMF1, LMX1A, LOC102724971, LOX, LPAR1, LPL, LRGUK, LRP1, LRP5, LRRC15, LRRK2, LSM1, LSS, LTA, LTF, LYN, LYZ, LZTS1, MACF1, MACROH2A1, MAFB, MAG, MAGEA2, MAGI2, MAGOH, MALL, MAP2K1, MAP2K6, MAP3K20, MAP3K5, MAP4K2, MAP6D1, MAPK1, MAPK14, MAPK15, MAPKAP1, MAPKAPK5, MAS1, MAVS, MC4R, MCM7, MCUB, MDM2, MDM4, MED13, MEIKIN, MERTK, MFF, MFGE8, MFN2, MGAT5B, MGP, MLLT3, MME, MMP13, MMP14, MMP9, MMUT, MOAP1, MOGAT1, MPV17, MRE11, MRGPRX2, MRPL42, MRPS11, MRPS2, MRPS27, MSN, MSX1, MTA2, MTHFD1, MTNR1B, MTO1, MTSS1, MUL1, MYO1D, MYO3B, MYOG, MYPN, NACC1, NAPA, NAPB, NCKAP1L, NCOR1, NCS1, NDE1, NDST4, NDUFA5, NDUFB3, NECTIN2, NEDD4, NEK10, NFATC1, NFATC4, NFKBIA, NFKBID, NFYA, NGF, NIBAN1, NIN, NINJ2, NKX2-5, NKX6-1, NLGN2, NLRP1, NLRP7, NMNAT2, NOS1, NOS3, NOTCH4, NOVA1, NPFF, NPHP4, NPM1, NPNT, NPPA, NPR2, NPRL2, NPY2R, NR1D1, NR1H2, NR1H4, NR4A3, NRBP1, NRG1, NRG3, NRK, NRP1, NSD2, NSFL1C, NSUN4, NT5C3B, NTSR1, NUDT16, NUDT3, NUP133, OBSL1, OGDH, OGT, OLFM3, OPN4, OR4C6, OR52J3, OR52K2, OR5AS1, OR5D18, OSR2, OTOP1, OTP, OXT, OXTR, P2RX4, P2RY1, PAFAH1B1, PAK1, PARK7, PARN, PARP1, PARP6, PAXBP1, PAXIP1, PCDHGA1, PCK1, PCYT1A, PDCD4, PDE12, PDE3A, PDGFB, PDK2, PEBP1, PECR, PER2, PES1, PEX7, PF4, PFKM, PFN3, PGA3, PHB1, PHF13, PHPT1, PI4KB, PIAS1, PIAS4, PICALM, PIGA, PIH1D1, PIK3R2, PIK3R6, PIM2, PIN1, PIP4P1, PIP5K1C, PKD1, PKIA, PKIB, PKIG, PKN2, PLA2G5, PLAA, PLCE1, PLCG2, PLCH1, PLEKHM2, PLK1, PLK4, PLSCR1, PLXNA2, PML, PNPLA2, PNPT1, PNRC2, POFUT1, POLD2, POLE4, POLR2B, POLR3A, PPARA, PPARD, PPARGC1A, PPFIA2, PPHLN1, PPM1F, PPP1R13L, PPP1R1B, PPP1R3G, PPP4R2, PRC1, PRDM12, PRDM4, PRDX1, PRDX6, PRELID1, PRKAA1, PRKAA2, PRKAB1, PRKCA, PRKCD, PRKCG, PRKCH, PRKCZ, PROC, PRPF31, PRR16, PRR4, PSMA6, PSMB10, PSMB5, PSMB8, PSMC6, PSMD2, PSMD3, PSMD8, PSMD9, PSME1, PSME2, PTBP1, PTCH1, PTEN, PTGES3, PTK2, PTK2B, PTPDC1, PTPN11, PTPN13, PTPN18, PTPN2, PTPN23, PTPRM, PYDC2, QDPR, QRFPR, RAB10, RAB11A, RAB13, RAB3GAP1, RAB5A, RAC1, RAD17, RAE1, RAET1E, RAF1, RALBP1, RALGAPA1, RAP1A, RB1CC1, RBBP4, RBBP7, RBL1, RCC1, REG1A, REG3G, RELA, RELL2, REV3L, RFFL, RGCC, RHAG, RHEX, RHO, RHOA, RHOH, RICTOR, RIF1, RIPOR2, RNF121, RNF128, RNF144B, RNF19B, RNF207, RNF31, ROBO1, ROCK1, ROCK2, RPL10, RPL18A, RPL30, RPL35, RPL36, RPP25, RPS19, RPS25, RPS26, RPS3, RPS6KA4, RPS6KB1, RPS8, RPTOR, RRAD, RRM1, RSAD2, RTN4, RUFY3, RUFY4, RWDD3, RYR3, S100A8, S100A9, S1PR1, SAG, SALL1, SAPCD2, SASH1, SAV1, SCIN, SCN10A, SCN1B, SCN5A, SCN9A, SCO2, SCP2, SDAD1, SEC14L2, SEC22B, SEC24A, SEL1L, SELENOS, SEMA3B, SEMA3E, SEMA4A, SEMA6A, SERP2, SERPINA12, SESN1, SESN2, SETD2, SETDB1, SFRP2, SGK1, SGTA, SH2D1A, SH2D1B, SH3RF1, SH3RF2, SHANK3, SHC1, SHCBP1, SHH, SHLD1, SHOC2, SIRT2, SIX2, SKI, SLAIN2, SLAMF1, SLC10A3, SLC12A3, SLC16A12, SLC19A1, SLC27A1, SLC29A2, SLC30A10, SLC30A8, SLC35B3, SLC3A2, SLC44A4, SLC45A4, SLC4A11, SLC4A8, SLC51B, SLC6A3, SLC6A7, SLC9A1, SLU7, SLX4, SMAD1, SMAD3, SMAD7, SMARCAD1, SMC3, SMO, SMYD2, SMYD3, SNAI2, SNAPIN, SNCA, SND1, SNW1, SNX17, SOAT2, SORBS1, SORL1, SOS1, SOX11, SOX21, SOX4, SOX6, SP1, SPINK5, SPINT1, SPN, SPO11, SPRED1, SPRR2E, SRF, SRPRA, SRSF3, SSH1, STAC3, STARD13, STAT3, STK26, STK32C, STK38, STRAP, STRC, STX3, STX4, STXBP1, STXBP4, STYX, STYXL1, SUMO1, SYNDIG1, SYNE3, SYS1, SYT13, TAB2, TAB3, TAF7L, TAL1, TBC1D14, TBC1D9B, TBX1, TBX3, TDRD7, TERT, TET1, TF, TFDP1, TFF2, TFRC, TGFB1, TGFB1I1, TGFB3, TGFBR1, THBS1, THOC5, THY1, TIMM50, TLR4, TLR8, TLR9, TMEM131L, TMEM165, TMEM170A, TMEM176A, TMEM178A, TMOD3, TNFAIP3, TNFSF18, TNNT2, TNP2, TOR1A, TP73, TPCN2, TPO, TPP1, TRA2B, TRAF6, TRIAP1, TRIM27, TRIM46, TRIM71, TRIOBP, TRIT1, TRPC4, TRPV4, TTL, TUBG1, TUBG2, TWF1, U2AF2, UBD, UBE2C, UBE2J1, UBE3A, UBR1, UBR5, UGT8, ULBP3, UNC13C, UNCX, UPF3B, USP25, USP7, VAMP7, VANGL2, VAPA, VCAM1, VEGFB, VIPAS39, VPS25, VPS41, VPS4A, WAS, WASHC3, WDR48, WDTC1, WEE2, WFS1, WNT1, WNT11, WT1, WWP2, XCL1, XCL2, XIAP, YKT6, YWHAB, YY1, ZC3H11A, ZCCHC9, ZDHHC23, ZEB1, ZFAND2B, ZFP36, ZFPM1, ZNF205, ZNF274, ZNF277, ZNF335, ZNF451, ZNF516, ZP3, ZRANB3
Column: bt-30-1-98-supple2.xlsx-GO_BP-Unnamed_97

Genes (1135): AASDH, ABAT, ABCC8, ABCG5, ABHD6, ABL2, ABLIM3, ABR, ACD, ACKR2, ACLY, ACOT13, ACSM1, ACSM4, ACSM5, ACTN2, ACTN3, ACVR1C, ADAM2, ADAM28, ADAP1, ADCY8, ADGRL3, ADIPOQ, ADORA1, ADORA2B, ADRB2, AFP, AGAP2, AGO1, AGO2, AGO4, AGT, AGTR1, AGTR2, AKR1C3, AKT2, ALDH1A2, ALDH2, ALDOA, ALOX12B, ALOX15, AMACR, AMBRA1, AMIGO1, AMOTL1, ANAPC5, ANG, ANGPT1, ANK2, ANK3, ANKRD53, ANO1, ANP32B, ANXA6, AP1G1, AP2B1, AP4M1, APBA1, APC, APCS, APOA2, APOA4, APOB, APOE, APPL1, AQP11, AQP2, AR, ARF1, ARG2, ARHGAP26, ARHGAP35, ARL2, ARPIN, ARRB1, ARRB2, ASPH, ASZ1, ATG9B, ATM, ATP2A2, ATP5F1A, ATP5F1B, ATP5F1E, ATP5MC1, ATP6V0A4, ATP6V1G1, ATP7A, ATXN3L, AURKA, AURKB, B2M, B3GAT1, B4GALT6, BACE1, BAD, BAG3, BAIAP3, BAX, BBS2, BCL2, BCL6, BDKRB1, BGLAP, BLM, BMP15, BMP2, BMP4, BMP5, BMP6, BMP7, BRAF, BRCA2, BRINP1, BSND, BTN3A1, BTN3A2, BUB1, C2CD5, C5AR2, CACTIN, CALB1, CALCR, CALM2, CALM3, CAMK1D, CAMKK2, CAMSAP1, CAMSAP3, CAPG, CAPN2, CAPZA3, CARD8, CASK, CASQ2, CAV1, CAV3, CBFA2T2, CBFA2T3, CCDC78, CCK, CCL16, CCL19, CCL3, CCL3L3, CCN2, CCNE1, CCR7, CCT2, CD1C, CD1D, CD276, CD36, CD4, CD46, CD47, CD74, CD83, CDC37, CDC42, CDK1, CDK13, CDKL3, CEACAM5, CEMIP, CEND1, CENPH, CEP72, CHCHD4, CHEK1, CHGA, CHMP2A, CHMP4C, CHRD, CHRNA6, CHRNA7, CHRNB2, CHUK, CIT, CITED1, CKLF, CKS1B, CLCN1, CLCN6, CLDN23, CLN3, CLU, CNGB1, CNOT10, CNR1, CNTF, CNTNAP1, CNTRL, COBL, COG2, COL1A1, COL28A1, COL2A1, COL3A1, COL4A2, COL4A4, COL5A1, COL7A1, COMP, COMT, COPB1, COPS8, CORO1A, COX15, COX6A1, COX7C, CPA4, CPEB1, CPEB2, CPEB3, CPNE5, CPT1A, CPT2, CRADD, CREB1, CRHR1, CRIP1, CRK, CRP, CSF1R, CSF2, CSKMT, CSN2, CSNK1E, CSNK2A2, CSNK2B, CST1, CSTL1, CTBP1, CTDSP1, CTNNA2, CTNNB1, CTNS, CTR9, CTSL, CUX1, CXCL10, CXCL8, CXCR4, CYBA, CYLD, CYP11B2, CYP26B1, CYP27A1, CYP2C8, CYP8B1, D2HGDH, DAB1, DAB2IP, DAZ2, DAZL, DCANP1, DCHS1, DCN, DCTN1, DCTN5, DDI2, DDX11, DDX21, DDX39B, DDX3X, DDX5, DDX6, DEF8, DEFA1B, DEFA3, DEFB114, DEFB118, DERL3, DGAT1, DGAT2, DHCR24, DHX36, DIRAS3, DKC1, DKK1, DLG1, DLG2, DLG4, DLK2, DLX2, DMPK, DMTN, DNAAF11, DNAAF6, DNAI3, DNAJA1, DNASE1L3, DNASE2, DNM3, DOC2A, DOCK1, DOCK5, DPP6, DPY19L3, DPYD, DPYSL2, DRAM2, DRAXIN, DRD2, DRD5, DUSP1, DUSP22, DUSP3, DUT, DYRK1B, DYRK2, ECHDC1, ECM1, EDN1, EEA1, EEF1D, EFNA3, EFNA5, EFNB1, EGFL6, EGFR, EGLN1, EIF5, ELAC2, ELOVL7, ELP6, EMILIN1, ENG, EPC1, EPGN, EPHA2, EPHA4, EPHA7, EPHA8, EPHB1, EPHB2, EPM2A, EPM2AIP1, ERAL1, ERBB2, ERBB3, ERBB4, ERCC6, ERCC6L2, EREG, ESR1, ESRP1, ESRP2, ETAA1, ETFBKMT, ETHE1, EVL, EXOSC3, EYA1, EZH2, F2RL2, F5, F7, FABP4, FAF2, FARSA, FBH1, FBN1, FBXL15, FBXL20, FBXO4, FBXW7, FFAR3, FGF9, FIBIN, FKBP4, FLNA, FLT3LG, FNBP1L, FNIP2, FOS, FOXO4, FRS2, FUT3, FYN, FZD4, FZD5, GABRG2, GADD45A, GALR1, GAREM1, GAS6, GATA3, GBA1, GBP5, GCG, GCK, GCLC, GCNT1, GCSAM, GCSH, GDF7, GFI1, GHRHR, GHRL, GHSR, GINS1, GLDC, GLI3, GLIPR1, GLIS2, GLMN, GLRA3, GLRX, GNAQ, GNAT1, GNB3, GNG2, GNRH1, GORASP1, GORASP2, GOSR2, GOT2, GPAA1, GPAM, GPC4, GPD1L, GPLD1, GPR183, GPR37L1, GPRASP3, GPRIN1, GPS1, GPS2, GPX1, GPX7, GRAMD4, GRIP1, GRK1, GRK4, GSTM2, GSTP1, GUCA1A, GUCY1A2, GUF1, GZF1, H1-6, H3C6, H4C15, H4C16, H4C5, HAAO, HBG1, HCAR2, HDAC10, HDAC2, HDAC3, HDAC4, HDAC9, HELB, HES1, HHEX, HIGD1A, HIKESHI, HIPK2, HK1, HMGB1, HMGCS1, HOMER1, HOXA2, HPCA, HPGD, HPN, HPRT1, HPSE, HRC, HS3ST6, HS6ST2, HSD17B12, HSD17B8, HSD3B1, HSD3B2, HSP90AA1, HSP90AB1, HSPA14, HSPA1A, HSPA2, HSPA5, HSPA6, HSPA9, HSPB1, HTR2B, HTRA1, HTRA2, HUS1B, ID2, IFI16, IFNA14, IFNA4, IFNG, IFNL1, IFT122, IFT172, IFT81, IGF1, IK, IKBKB, IL10, IL17F, IL17RA, IL18R1, IL18RAP, IL1B, IL1RAP, IL1RN, IL2, IL27, IL4, IL5, IL6, IMPA1, ING2, INHA, INHBA, INHBB, INHBC, INPP1, INPP5B, INPP5E, INPP5K, INPPL1, INSR, IRAK1, IRAK3, IREB2, IRS2, ISL1, ISYNA1, ITGB1BP1, ITGB3, ITPA, ITPKA, ITPR2, JAK2, KANK1, KANK4, KAZN, KCNA5, KCNAB2, KCNG3, KCNJ5, KCTD13, KDR, KHDRBS1, KIDINS220, KIF13A, KIF25, KIRREL3, KLF5, KLK8, KLRK1, KMT2E, KNL1, KPNA1, KRAS, KRT14, KRT28, KRT5, KRTAP4-5, LACRT, LAMA5, LAMP1, LBR, LCK, LCN2, LDLR, LEPR, LIF, LILRB1, LILRB3, LIMK1, LLGL2, LMNA, LMO4, LMOD1, LNPEP, LOC102724197, LONP2, LOX, LPAR1, LPAR3, LPIN3, LRP2, LRP5, LRRC32, LRRC52, LRRC55, LRRC8D, LSM11, LTA4H, LTBP1, LUM, LYAR, LYN, LYZ, LZTS1, MAD2L1, MAGOHB, MAK, MALT1, MAMSTR, MAP10, MAP1B, MAP3K3, MAP4K1, MAPK1, MAPK11, MAPK3, MAPRE2, MBD4, MCEE, MCHR2, MCM2, MCPH1, MCTS1, MDM2, MDM4, MEA1, MEGF8, MEIOB, MEN1, MET, METTL15, MFN2, MGAM, MGAT5, MGST1, MIMS2, MLLT11, MMP13, MMP14, MMP15, MPC1L, MPP2, MRPL37, MRPL43, MRPS9, MSH2, MSH6, MSR1, MSRB2, MST1, MSTN, MSX1, MSX2, MT-CYB, MT2A, MTMR1, MTMR6, MTNR1B, MTOR, MTREX, MX2, MYB, MYC, MYO3A, NAE1, NANOS3, NCBP2, NCF1, NCK2, NCKAP1L, NCOA4, NCOA6, NCSTN, NDUFA6, NDUFB4, NEIL1, NEUROD4, NFAM1, NFATC4, NFKBIZ, NFYB, NGFR, NHERF1, NINL, NISCH, NLRC3, NLRP3, NME1, NNMT, NOCT, NOG, NOP53, NOP58, NOS1, NOS1AP, NOS3, NOTCH1, NOTCH2, NOVA2, NPHP3, NPPA, NPS, NPY, NPY2R, NR1H4, NR2F2, NR4A3, NRG1, NRG4, NRIP1, NRK, NRP1, NSD2, NT5C3A, NT5DC1, NTRK3, NUB1, NUGGC, NUP188, NUP88, NXT1, ODF2, OMA1, OPA1, OPA3, OPRPN, OR51L1, OR52B4, OR5AS1, OR5D14, OR8K5, OSR1, OXT, OXTR, P2RX7, P2RY2, PAF1, PAK1, PALMD, PAN3, PARK7, PATE1, PAWR, PAXIP1, PCDHB15, PCID2, PCK2, PCSK9, PDGFB, PDGFRA, PDK3, PDPK1, PDXP, PEX10, PEX13, PGA4, PHACTR4, PHB2, PICK1, PIGA, PIGC, PIK3CG, PIK3R1, PIK3R4, PIK3R5, PINK1, PIP4K2A, PIP4K2C, PITX1, PITX2, PKD2, PKIB, PKN3, PLA2G4A, PLA2G4F, PLA2R1, PLCL2, PLEKHG4B, PLN, PLSCR1, PMPCA, PNKP, PODXL, POLD4, POLE, POLR2C, POLR3H, POMGNT2, POMT2, PPARA, PPARD, PPARG, PPARGC1B, PPP1R10, PPP1R12A, PPP1R14B, PPP1R1C, PPP1R8, PPP1R9B, PPP2R1A, PPP3CA, PRDM16, PRDX2, PRIMPOL, PRKAA2, PRKAB2, PRKAR1A, PRKCE, PRKCQ, PRKCZ, PRKN, PRMT2, PRXL2B, PSEN1, PSMA7, PSMB6, PSMB9, PSMC1, PSMD1, PSMD10, PSMD3, PSMD4, PSMD9, PSME2, PSME4, PTCH1, PTEN, PTGES3, PTGIS, PTGS1, PTGS2, PTH, PTK2, PTK2B, PTN, PTP4A3, PTPN6, PTPRC, PTPRK, PTPRR, PUM1, PYDC2, RAB15, RAB27A, RAB38, RABEP1, RAC1, RACGAP1, RAD9A, RAG1, RAI1, RALA, RAN, RAP1A, RAP1B, RARA, RARB, RASGRF1, RB1, RBBP7, RBBP9, RBFOX3, RBL2, RBM24, RBM8A, RC3H2, RELA, REN, REST, RET, RFC1, RFLNB, RGL2, RGS14, RGS9, RHOA, RHOBTB1, RHOV, RIC1, RIC8B, RIMBP3C, RIPK2, RNASEL, RND1, RNF13, RNF139, RNF151, RNF183, ROBO1, ROCK2, ROMO1, RPL11, RPL19, RPL27A, RPS13, RPS19, RPS20, RPS26, RPS3, RPS6KA5, RPS9, RPSA, RSPO1, RYK, RYR2, S100A10, S100A8, S1PR1, SCAMP5, SCARB1, SCN10A, SCN1A, SCN2A, SCN5A, SCRIB, SDC4, SELENOK, SEMA3D, SEMA4C, SEMA6D, SEMA7A, SEMG1, SERPINB9, SERPINE2, SERPINF1, SESTD1, SETD5, SETSIP, SFTPD, SGMS2, SH3BP1, SH3RF1, SH3RF2, SHANK1, SHANK2, SHC2, SHH, SHOX2, SIN3B, SIRT1, SIRT3, SIRT4, SIX2, SLC12A4, SLC16A11, SLC16A9, SLC25A33, SLC25A34, SLC25A4, SLC34A1, SLC36A4, SLC39A12, SLC39A4, SLC6A1, SLC6A17, SLC6A6, SLC6A8, SLC7A11, SLC9B2, SLCO1C1, SLF2, SLITRK3, SMAD2, SMAD3, SMAD4, SMC2, SMC3, SMO, SMPD3, SMURF1, SNAI2, SNCA, SNU13, SORCS3, SORD, SOSTDC1, SOX8, SOX9, SP100, SPAAR, SPACA3, SPAG5, SPARC, SPIRE1, SPP1, SPRR2F, SPTA1, SPTBN5, SPX, SRC, SRF, SRSF1, SRSF4, SRSF9, SSB, SSR1, STAG3, STAR, STARD10, STAT3, STIL, STMN1, STOX1, STX1A, STX4, STX7, SUMO3, SUPT6H, SVIP, SWAP70, SYK, SYNPO2, SYT11, SYT15, SYT2, SYT4, TAB3, TACR3, TACSTD2, TAF1, TAF1B, TAOK1, TARBP2, TBC1D32, TBC1D5, TBC1D8, TBX2, TBX5, TCF15, TENT4B, TERT, TFDP2, TFIP11, TGFB1, TGFB3, TGFBR1, TGFBR2, THY1, TICAM1, TIGAR, TLR9, TMBIM6, TMC6, TMEM175, TMEM38B, TMEM64, TMOD2, TMPRSS2, TMT1A, TNF, TNFAIP3, TNFRSF10B, TNFRSF13C, TNFSF14, TNFSF4, TNKS, TNNI3K, TNNT3, TNRC6B, TOPBP1, TOR1A, TP53, TP53BP1, TPCN2, TPP1, TPR, TPTE2, TRABD2A, TRADD, TRAPPC3, TREM2, TRH, TRIAP1, TRIB3, TRIM14, TRIM33, TRIM62, TRIM65, TRIM71, TRMT10C, TRPC5, TRPM4, TRPV1, TRPV2, TRPV4, TSC1, TSLIG3B, TSPAN12, TUBGCP4, TVP23C, TWIST1, TWNK, TXN, TYROBP, UBB, UBE2C, ULBP2, UNC13D, USP17L24, USP47, USP7, VCL, VCP, VEGFC, VPS13D, VSIR, VTA1, VTN, VWA2, WASHC5, WDR33, WDR45B, WDR5, WIF1, WIPF3, WNT1, WNT16, WNT2, WNT4, WNT5A, WNT7A, WTAP, XBP1, XCL1, XYLT1, YOD1, ZFHX3, ZFP36L1, ZFPM2, ZFYVE27, ZMAT2, ZNF268, ZNF658, ZNF830, ZNRF4, ZPBP
Column: bt-30-1-98-supple2.xlsx-GO_BP-Unnamed_98

Paper: PMC8724844 (part 48 of 138)
